Paper: PMC11887668
Gene lists read by software from the paper's tables and supplementary files (Rummagene). Names were converted to human gene symbols, whatever the organism studied; row order is not kept.

Column: MOL2-19-825-s003.xlsx-Sheet1-Unnamed_2
Genes (74): AGO1, AGO2, AGO3, AGO4, ATAD1, ATP5F1D, ATP5MC1, ATP5MC2, ATP5MC3, CNOT6, CNOT6L, COG3, COG7, COX6B1, COX6B2, CXXC1, DCAF1, DDB1, EIF2S2, EIF3I, EIF4G1, EIF4G3, ELAVL1, ELAVL2, ELAVL3, ELAVL4, GABARAP, GLE1, GMNN, HSP90AA1, HSP90AB1, HSPA1B, KMT2C, KMT2D, LETM1, LETM2, MRPL17, MRPL2, MRPL28, MRPL50, NDUFA10, NDUFA11, NDUFB1, NDUFS1, NDUFV2, NSA2, NXT1, NXT2, PEBP1, PMPCB, PPP2R1A, PPP2R1B, PRPF19, PSMA5, PSMA6, PSMC4, RBBP5, RBX1, RPL13A, RPL3, RPL34, RPL3L, RPS20, RPS6, SHF, SLC25A28, SLC25A37, SPSB3, STX18, SUPT5H, TUFM, UBA1, UBA7, UQCRC1
